Paper: PMC13801113
Gene lists read by software from the paper's tables and supplementary files (Rummagene). Names were converted to human gene symbols, whatever the organism studied; row order is not kept.

Column: v1.xml-Table_A5-No; v1.xml-Table_A6-No; v1.xml-Table_9-No; v1.xml-Table_10-No
Genes (10): F12, F5, F8, F7, F9, F11, F10, F3, ATP5PF, F2
